Paper: PMC5814267
Source: Rummagene, which extracts columns of genes from supplementary tables. Genes are given as human symbols even where the study used another organism, and not in the table's order.

Column: oncotarget-09-7891.nxml--Gene
Caption: total of 25 integration sites were identified in 24 cervical cancer samples; the remaining **1**  DIPS-PCR resultsHUNKS100A2PET117PRDM2BEGAINHMGA2PRMT6FHDC1SHCBP1JRKLFBXL7UBQLN2ZNF806GRAMD3SOX14FBXO5OSR1SOX30GUSBP4CISD1IQCJ-SCHIP1FAM65BLRRC16AZEB2
Genes (22): FBXL7 RIPOR2 FBXO5 SOX30 IQCJ-SCHIP1 OSR1 HUNK ZEB2 S100A2 CARMIL1 GRAMD2B BEGAIN JRKL PRMT6 PRDM2 FHDC1 CISD1 SOX14 SHCBP1 HMGA2 UBQLN2 PET117
